Paper: PMC4741732
Source: Rummagene, which extracts columns of genes from supplementary tables. Genes are given as human symbols even where the study used another organism, and not in the table's order.

Column: oncotarget-06-32821.nxml--SH-SY5Y
Caption: specifically and the differentially expressed miRNAs we performed a functional analysis using the DIANA-mirPath **2**  Gene Ontology analysis on the target genes specifically expressed only in SH-SY5Y or LAN-5CCNG2PDGFBANAPC13THBS1IL6
Genes (11): CCND2 THBS1 RB1 CCND3 CASP3 BIRC5 MMP9 BMP2 PDGFA TP73 TGFB2

Column: oncotarget-06-32821.nxml--Unnamed_1
Genes (12): MAP2K1 PIK3CB CDC25C TP53 OCA2 MAPK1 CCNE1 IRS1 INSR MDM2 CDKN2A CCND2

Column: oncotarget-06-32821.nxml--Unnamed_2
Genes (12): MDM4 TGFB2 CDKN2C ATM CDKN1B RALA CDKN2A SKP2 PIK3R1 TP53 CDC25C JUN

Column: oncotarget-06-32821.nxml--Unnamed_3
Genes (16): CDKN2C CDKN2A EP300 TGFB2 INSR STAT5A GADD45A CDKN1B IL6 SKP2 E2F3 APPL1 MAPK1 IGF1R MDM2 CDC23

Column: oncotarget-06-32821.nxml--Unnamed_4
Genes (13): THBS1 PLD1 HDAC1 MAPK1 SFN BIRC5 MYC PIK3CB GADD45A CCND3 ATM CDC23 CDC14A

Column: oncotarget-06-32821.nxml--Unnamed_5
Genes (5): IL6 ANAPC13 CCNG2 THBS1 PDGFB
